Source: Rummagene, which extracts columns of genes from supplementary tables. Genes are given as human symbols even where the study used another organism, and not in the table's order.

Genes (6): PRB3 GPANK1 CLIC1 MSH5 BAG6 C6orf47
Column: 12870_2024_4897_MOESM1_ESM.pdf-2-Unnamed_5

Genes (7): PRB3 MSH5 C6orf47 GPANK1 BAG6 WHR1 CLIC1
Column: 12870_2024_4897_MOESM2_ESM.xlsx-Supplementary_Table_2-Unnamed_5

Paper: PMC10949715
